Source: Rummagene, which extracts columns of genes from supplementary tables. Genes are given as human symbols even where the study used another organism, and not in the table's order.

Genes (20): C3AR1 CCL2 CD44 CDK1 CSF1R CUL1 CUL3 CXCR4 FBXO32 HECTD1 ITGAM ITGB2 LCP2 NEDD4 TLR8 TYROBP UBA5 UBR2 VCAM1 ZNRF1
Column: pgpm-14-431.nxml--Gene
Caption: generated and the AUC (95% CIs) was calculated by capitalizing the independent expression profiles (**Table 2**)  The Validation of the Potential Hub Genes of DMD and BMDVCAM1TYROBPCD44ITGB2CSF1RLCP2C3AR1CCL2ITGAMCXCR4CDK1TLR8UBA5UBR2CUL3NEDD4HECTD1ZNRF1FBXO32CUL1

Paper: PMC8053709
